Source: Rummagene, which extracts columns of genes from supplementary tables. Genes are given as human symbols even where the study used another organism, and not in the table's order.

Genes (24): SAMD9 OASL ARRDC3 NAMPT EREG DAB2 DDX60L CD52 HERC6 TSPO HAUS3 GSN LSP1 CXCL1 HERC5 CSTB S100A4 THBS1 LTA4H CXCL5 ITGB8 RIGI CHI3L1 KIAA0930
Column: 12951_2024_2897_MOESM1_ESM.xlsx-AD_HFn-CUR_vs_AD_NT-gene_name

Genes (930): NTAN1 OAS2 PLPP3 PSMB6 JMJD7-PLA2G4B PRR12 TENT5A SLC19A2 CHMP5 LST1 ZAP70 IL6R APOC1 PTAFR SLC29A3 FAH GM2A MCF2L2 ZNF257 MIDN RPSA2 SDHB SMYD3 IQCN PLA2G7 BRI3 PLCB1 ERN1 PCDHGB6 NRARP ZNF485 S100A8 CTSS CALM2 POM121 LIMS1 NIBAN3 HMOX1 SLC31A2 TM9SF2 CIC TMEM176B SPI1 PGD TSC22D1 CISD2 PYGL CCR1 MAP4K1 SIGLEC9 MEF2D IER2 ACOT13 SCNN1D GNPDA1 AFF3 CCDC144A OAZ2 PTGR1 PLEKHG1 MLXIP AIMP2 PIK3AP1 ASCL2 HK3 TYMP PRDX4 RAB1A HDC NBPF11 LGMN SNX3 SLC31A1 FUCA2 NME3 DLG5 NEK6 RABL2A HSD17B14 PSAP IGSF6 DUSP6 ATP13A2 NPIPB15 SH2D2A AMH PRELID1 ZNF438 RGL1 NCOR2 NOL4L C4orf33 LGALS2 LACC1 MSR1 TYROBP GBA1 LTBR OAS3 NRP2 HVCN1 FKBP15 DNAH17 HK2 C1orf159 SAV1 GRB2 TMEM268 MNT KIF13A LRRC23 NAV1 MMP9 PSMB5 D2HGDH PLA2G4A ZBTB26 NBN SSB MZF1 HLA-DRB1 DPH7 C1orf54 TUBGCP6 ZNF335 KIAA0930 CLDN23 CLTA ITPKB PLA2G15 MARCHF1 ABHD12 IFNGR1 COX7B PLXDC2 ARHGEF1 LRRC75A TP53I3 TSPOAP1 RAB20 RNF13 CUEDC1 TMEM120A ME1 RNF135 PIK3C2B ARL17A RTCB CD163 CYP27A1 SYVN1 CST3 TNFSF13B NPL GLA RAPGEF2 XRCC3 DNASE2 ADAMTS10 ULK1 MED15 TRABD CRIM1 SKI WDFY3 RSU1 DHRSX RBM47 MMP14 RIT1 APLP2 LGALS1 NDUFB3 ZNF20 FBXO44 ZFYVE28 ALDH1A1 PYCARD UNC13B M6PR IGF1R YBX1 SF3A2 RALGPS1 PIDD1 HNRNPH3 ACBD4 PTGIR MT1G GARNL3 GAS2L3 ULK4 CNNM3 SACK1D ANKRD36B CBX7 GOLGA8R KCNC3 RENBP EMP3 OSBPL7 ZNF282 SWI5 GZMH TNFRSF13C HIP1R CASZ1 CAPG GATA2 FGL2 TMEM205 UVSSA SLC15A3 VAMP2 MFGE8 HNMT SNX24 ARPC1B LTB4R2 IL5RA LRRC37A3 MPP1 SOD2 FCER1G PTGER2 CLCN4 PITPNM2 DCLRE1B LGALS3 GIPR CLMN CNOT3 ADA2 BID JUP SLAMF8 STARD9 SRCAP CYB561A3 TOGARAM2 MRTFB PLCH2 AXIN2 SLC36A1 ARHGAP18 DOCK1 MNDA MAU2 COL18A1 CCDC157 NINJ1 GASK1B OTUD7A SLC16A10 CUBN BRICD5 TTN TAMM41 MS4A6A MYO7A MPEG1 GOLGA8N PLEC MAP2K6 GFPT2 DSC2 FBRSL1 TTC22 CA12 ALDH2 PRXL2C OAS1 CLEC4E ANO9 H3C7 HLA-DPA1 VSIG4 HLA-DMA BICD1 IDH1 MAOA PLBD1 GRAMD4 PEA15 SHTN1 RAB5IF RNF44 LPCAT2 RIN2 CD40 PLAU KLHL22 SAT1 FAM20C KDM5D MCTP1 CDC42EP1 DYSF GCNA ZNF346 CREB5 SPIRE1 STAMBPL1 CSF2 MYBL1 LYN PCSK7 LILRA6 GNA15 TAS2R20 CTNNA1 SERPINF1 POR ANKRD11 DNAH1 ABTB2 MRPL11 CDK14 SDC4 PAPSS1 JAK3 HECTD4 TMSB10 GNLY MYDGF SLAMF7 NFYA IBA57 NPTXR AGAP3 ATAD5 CAMK1 B4GALT5 MFSD1 CLIC4 PITPNC1 SMS ZMAT1 CYP1B1 PAX5 TREM2 CREG1 CTSD TUBB6 CAPS QSOX2 TVP23C FMNL2 RHOA MGLL CSNK1D DPP3 SLC16A6 NAGA TMC8 LMF1 C1QTNF6 SYTL2 DNHD1 SCART1 TXN CAMK2G GRN EPB41L3 CLK3 TCN2 PLEK PLD3 BTK TXLNB MEGF6 SRRM2 ITGAM LILRB4 KMO COL19A1 ITIH4 VAMP7 SETD1B SLC2A6 GGCT ARFRP1 C17orf58 SFI1 GOLGA8A ZBTB20 ACP2 GPR162 TTYH3 PCK2 PNKD SPART PLOD1 GABARAP ATP9A SIRPA ANXA4 LOC102724594 CPPED1 FUS IFI30 ARPC3 ABTB1 IRF5 MKI67 KDM6B PCNX3 QTGAL TSPO SPRED1 FNDC3B EDEM2 FAM234B AP1S1 TBXAS1 FCN1 CLEC12A THOC7 ACAP1 B3GAT1 HEATR9 DUSP3 TEDC1 PRRC2B HERC6 CLIC1 ANKMY1 SBK1 BLVRB PARVB CSF3R SNX2 AHR EXD3 BCL9L PHRF1 PLCXD1 DMXL2 UEVLD ADAM9 RP2 IL18BP CBR1 PLEKHG5 BCAP31 LAMP1 RNASE6 TMEM147 SLF1 ABHD17A ATP2A3 SLC37A2 OBSCN LY96 NCOA4 SPHK1 ADCK1 FTH1 KMT2D MAFB CCDC57 S1PR5 TSPAN4 TRIM34 PPT1 NPIPB5 LY6E CALR SAMHD1 HSPA6 SLC46A1 TFEC CD9 STRIP2 NCF4 AUTS2 MAPK8IP3 MSI2 ABCB1 H1-0 SDR42E1 CPT1B AIF1 SDF2L1 PCED1B NCDN PHF12 KLHL29 LTO1 HAGHL WDR90 IFITM3 JRK UGT8 CSTA DPH1 DGKD ARL2 SHB GRAMD1A RHOU ABCA2 SUMO3 TGFBI AGTRAP CFD SRD5A3 CSF1R TUBA1C CYFIP1 GLMP PLSCR1 ATP6V1F CABIN1 C18orf32 MSH5 MUC20 CD63 NPIPB3 LGR6 CORO1C CLEC7A VAMP3 SGSM2 SGK1 ITGB2 ADAMTS7 HEXB SQOR ANKRD36 AHDC1 SZT2 ELAPOR1 TFPI TRAPPC5 S100A6 UBE2D1 HSPA2 RNF144A TPRG1 SGSH CERS4 SLC1A3 HSD17B4 NPIPB4 TCAP IL18RAP FADS2 C1QTNF1 MCOLN1 MAN1C1 CTSL CORO2A HBG2 LMAN2L STXBP4 IFIT1 KLHL25 RPS16 ZNF700 CPM NFAM1 ASPM FUCA1 MICU1 ACY1 OSBPL1A RUBCNL RPS6KA2 BCAS4 LHFPL2 PLEKHH2 NAA60 ADARB2 IL18 PBX1 UNKL CYBB FUOM IFNGR2 PIR GCNT2 PGGHG ARL11 EMILIN2 ZNF707 MYOF PEPD GPX1 F11R NFATC2 MED28 CMKLR1 STAT1 TLR2 MT1H ZFP41 UBAP1L DPYSL2 FCGRT EEIG1 CD74 NBEAL2 HEMK1 BCL2L13 NKD1 TRPM2 B2M HLA-DQA1 GPX4 SNX10 RRAGD ZNF827 SPPL2B CARMIL2 HLA-DMB P2RX5 SEC31B CTSH MITF CD68 SEMA4A LIPA MCRIP2 PFKFB4 ITPR3 ARL8A CD33 MKNK1 ATP6V1C1 PLCG1 ATXN2L KRABD5 DAPK1 PRCP YLPM1 RAB5C NBPF8 LMNA TMEM138 NLRC3 PLIN3 GK ALAS1 PABPC1L VIM NIPSNAP3A LACTB KLHL21 C1S NEIL1 PCNX2 ACVR2B VAMP1 IRAK3 ZNF599 CANX NCF2 UBE2J1 ANXA5 ACTR3C CD300LF ACP5 FZD1 SCPEP1 TIFAB SYNM RNF130 ATP6V0B SNN UBASH3B LAMB2 SIDT2 STARD3NL CASP7 C4orf50 MPZL3 SPR ITGAX ZNF683 DRAM1 SLC25A24 BLM HLA-DRA NLN BMP2K PCDHGA12 ACTR5 GNS PSTPIP1 ANK3 CCDC141 IFI6 BBS1 ATG3 TPD52L2 NR4A1 HCK LRP5 CPNE2 RPN1 CD36 EPHB2 GPD2 TNK2 ACSL1 A2M SYK APOBEC3A NABP1 GPNMB ALDH3B1 FLVCR2 ACOT9 DNAJA1 ASAH1 NPC2 MAML1 IKZF2 PRDX1 ZBTB16 POLR2A AKR1A1 COA1 SPON2 CBS MERTK IRF8 GTF2IRD2 LEPROT ADAM19 GRINA SETD1A ZNRF1 FHOD1 CHP1 KIT DAB2 CTSB ACE CD14 LENG8 ECHDC2 PSME2 EGR1 SLC39A1 TMEM126A PDIA6 SEMA7A CHST12 LPAR2 ZNF512B NCEH1 PILRA SERF1A DHRS9 COLGALT1 TLR4 PLXNC1 TMEM53 C3 UNC93B1 DYNC2H1 C1RL LTBP3 MAP2K7 EBLN2 CALU KLHDC8B BRD1 PTPA PNPO PSMA6 GLUL TCL1A ZNF256 EP400 CDKN1A CASP1 POLR2J2 AGAP4 CELSR2 ANXA2 TUBA1B CTSZ PLEKHB2 RAB10 CHTF18 ELL2 ADNP LSR FGR MC1R SYTL1 MRAS DIP2A S100A9 GAA GRK5 MARCKS PCMT1 MTG2 DGKG SCARB2 CCDC180 POLR2J3 WDR19 TMEM86B CLEC10A LAP3 SEC24D PDIA3 CCL2 GOLIM4 FPR3 TNS3 RAP2B OSBPL5 RAB3IL1 RNF126 LAMP2 ANKRD13D SULT1A4 LGALS9 GNB4 CEBPA PLXNA3 CD4 CXCR6 IL17RC MRC1 VAT1 TMEM163 CYSTM1 AP2S1 CAMSAP2 SLC48A1 ATF3 GOLGA8B TIMP2 MRPL14 CTSK LIMS2 RAB3D CREB3 IFI27 S100A11 GPATCH3 CD40LG PPP1R35 TALDO1 LYSET ENPP2 ZNF865 APOE CD7 MPDU1 ADAP2 ZNF445 ZNF26 PALD1 RDX ARHGEF11 PLXNA4 ATP6V1A TKT ZNF276 ISG15 CELSR3 TRAPPC9 GAS7 IMPA2 LAPTM4A HERC5 SEPTIN1 CSTB ASF1B SMIM30 AGAP1 TNFRSF18 L3MBTL1 NEK3 FTL C5AR1 MAPK6 IL21R HBD NRROS MGST1 ADAMDEC1 CD59 GALNT3 GSTO1 NOTCH1 SIGLEC10 CIAO2A MRPL21 CYRIB BLOC1S2 ZNF764 TG SCD GET3 CDKN2A IL2RB MREG IL10RB LYZ RALB EML3 DPM2 WHRN PAQR8 HSPBP1 NLRC5 MICAL3 TMEM141 KLHL3 SLC7A7 PRDX3 CAPZA2 STAB1 AP1S2 SDCBP KLHDC4 FMNL1 VCAN RPP25 PNMA3 TRIM52
Column: 12951_2024_2897_MOESM1_ESM.xlsx-AD_Hfn-CUR_vs_CTR_Hfn_CUR-gene_name

Genes (20): MED24 RPSA2 NAIP FADS2 ALDH1A2 HMOX1 RAP2B TBC1D3L RPLP1 CD7 ATP9A BTLA S1PR5 SLC44A2 RPS16 TCF4 LGMN NBPF9 AHDC1 ELL2
Column: 12951_2024_2897_MOESM1_ESM.xlsx-AD_HFn-CUR_vs_CTR_NT-gene_name

Paper: PMC11571668
